Paper: PMC3048858
Gene lists read by software from the paper's tables and supplementary files (Rummagene). Names were converted to human gene symbols, whatever the organism studied; row order is not kept.

Column: pone.0017291.s002.xls-Table_S2-Unnamed_1
Caption: **Table S2**  The 185 genes selected by mRMR and IFS. (XLS)  Click here for additional data file
Genes (182): ABCB1 ABL1 ACO2 ADK ADORA2B AMT ANK2 AP2S1 AP3M2 AQP1 ATM ATP1A2 BCAN BMP1 BSN CACNB3 CAPZB CASP5 CBL CBX3 CCN1 CCN2 CCNK CCR6 CD53 CD9 CDC25A CDC34 CDK6 CFLAR CLDN3 CLK3 CNTN2 COL5A1 COL6A2 CSF1R CSF3 CYP27A1 CYP2D6 DAXX DBH DEK DLK1 DTX3 EDNRA EFNB3 ELK1 EMP3 ENO1 ENPP3 ETV1 FGF7 FPR1 FXYD6 GAS6 GCN1 GEM GFAP GFRA1 GHR GJB1 GRM3 GSTA4 GSTM1 GTF2B GTF2E2 GTF2H2 GUCA1B GUK1 GYG2 HGF HLA-C HLA-DPB1 HLA-DQA1 HLF HRH1 HSF2 HSPG2 HTR2B HTR6 ICAM1 IFIT1 IFNGR1 IFNGR2 IL15RA IL16 IL2 IL6R IL7R INPP1 IRF2 ITGA3 ITPA JAM2 KCNMB1 KCNN3 KDR LAMA3 LANCL1 LTBP3 LTBP4 MAFG MAN1A1 MAP3K1 MAP3K5 MAP3K7 MAP4K2 MAPK7 MDK MECP2 MFNG MID1 MITF MMP7 MMP9 MPO MRPS12 MTIF2 MVK MYD88 NAPA NFE2 NFKBIE NME4 NR2E1 NR4A3 NUDT1 OPCML PAK1 PAPSS1 PAX5 PFN1 PGLS PKD2 PLP1 PPFIA2 PPIL2 PPP2CA PPP2R3A PRDX1 PRKAR1A PRKAR2B PRKG1 PTEN PTPRA PTPRF RAB24 RAP2A RBBP5 RGS4 RPL10A RPL7 RPS6KA5 SAP18 SF3A1 SFTPC SH3GL2 SIAH1 SLC11A2 SLC20A1 SLC22A4 SLC25A10 SLC25A12 SLC6A3 SOD1 SOD2 SRF STK4 TFAM TFAP2C TFAP4 TGFBR3 TIAL1 TIMP1 TJP1 TNF TRAP1 TXK UBE2H VAMP4 VTN XRCC2

Column: pone.0017291.s001.xls-Table_S1-Unnamed_3
Caption: **Table S1**  The HIV-1, human protein interactions from ( http://www.ncbi.nlm.nih.gov/RefSeq/HIVInteractions/ ). (XLS)  Click here for additional data file
Genes (865): A2M ABCA1 ABCB1 ABCE1 ACOT8 ACTA1 ACTB ACTC1 ACTG1 ACTG2 ACTN1 ACTN4 ADA ADAR ADARB2 ADCY1 ADCY3 ADCY4 ADCY6 ADCY7 ADCY8 ADCY9 AGFG1 AGFG2 AICDA AIFM1 AIMP1 AKT1 AKT3 ALOX5 ALPI ALPL AMD1 ANXA2 AP1B1 AP1G1 AP1G2 AP1M1 AP1S1 AP2A1 AP2B1 AP2M1 AP2S1 AP3D1 AP3M1 APAF1 APLNR APOA1 APOBEC3A APOBEC3D APOE APOH APP ARF1 ARF6 ARHGDIA ARHGEF6 ARHGEF7 ATF1 ATF3 ATF4 ATP6V1H B2M BAD BANF1 BAX BCAR1 BCL11B BCL2 BCL2A1 BCL2L1 BCL2L11 BCL6 BDNF BID BIRC2 BIRC3 BIRC5 BMP1 BMP2 BMPR2 BRCA1 BSG BTAF1 BTRC C1QB C1QBP C1QC C3 C5 C5AR1 C9 CALM1 CALM2 CALM3 CALR CAMK1 CAMK2B CANX CAPN1 CASP3 CASP6 CASP8 CASP9 CAT CAV1 CBL CBX5 CCL1 CCL2 CCL3 CCL4 CCL5 CCL7 CCL8 CCNA1 CCNA2 CCNB2 CCNB3 CCNC CCND1 CCND3 CCNE1 CCNO CCNT1 CCNT2 CCR1 CCR3 CCR4 CCR5 CD14 CD180 CD1A CD1D CD2 CD209 CD22 CD28 CD33 CD3D CD3E CD3G CD4 CD40LG CD44 CD59 CD63 CD69 CD74 CD80 CD82 CD83 CD86 CD8A CD8B CD9 CDC20 CDC25C CDC42 CDC6 CDK2 CDK4 CDK5 CDK5R1 CDK7 CDK8 CDK9 CDKN1B CETN1 CETN2 CETN3 CFL2 CHEK1 CHEK2 CHMP4B CHMP4C CHUK CLDN1 CLRN2 CLTC COL1A1 COL1A2 COL3A1 COPB1 COPS6 CPSF3 CREBBP CREM CSF1R CSF2 CSK CSNK2A2 CTDP1 CTLA4 CTNNB1 CUL5 CX3CL1 CXCL10 CXCL12 CXCL8 CXCL9 CXCR3 CXCR4 CYBB CYC1 CYCS CYP27B1 CYP51A1 DCAF1 DDIT3 DDX1 DFFA DFFB DIABLO DICER1 DNAJB1 DOCK2 DPP4 DPT DR1 E2F1 E2F4 EDF1 EDN1 EEF1A2 EEF1D EEF2 EGF EGFR EGR1 EGR2 EIF2S1 EIF2S2 EIF2S3 EIF4G1 EIF5AL1 EIF5B ELL ELMO1 ELOB ELOC EMD ENDOG ERAS FASLG FBP1 FBP2 FBXW11 FCER2 FCGR1A FCGR2A FCGR2B FCGR3A FCGR3B FEN1 FGF1 FGF2 FLNA FLNB FLNC FLT1 FOS FOXO3 FURIN FYN G6PD GADD45A GATA1 GATA2 GATA3 GBA1 GFAP GH1 GLI2 GLRX2 GLRX5 GNAO1 GPX7 GRB2 GRIN1 GRIN2A GRIN2B GRIN2D GRIN3A GRIN3B GRM1 GRN GSK3B GSN GSS GTF2A1 GTF2B GTF2E1 GTF2E2 GTF2H1 GTF2H3 GTF3C1 GTF3C2 GTF3C3 GTF3C4 GYPA H2AB3 H2AC1 H2AC17 H2AC19 H2AC20 H2AC21 H2AC4 H2AC6 H2AC8 H2AX H2AZ1 H2AZ2 H2BC1 H2BC11 H2BC12 H2BC3 H2BC5 H3-3A H3-3B H3C12 H3C14 H3C2 H3C4 H3C6 H4C11 H4C12 H4C13 H4C14 H4C15 H4C16 H4C3 H4C4 H4C5 H4C6 H4C7 H4C8 H4C9 HARS2 HDAC1 HEXIM1 HEXIM2 HGS HIVEP1 HLA-C HLA-DOA HLA-DPA1 HLA-DRB5 HLTF HMGCR HNRNPA1 HPSE HRAS HSF1 HSPA1A HSPA2 HSPA4 HSPA5 HSPA8 HSPA9 HSPD1 HSPE1 HSPG2 HTATIP2 ICAM1 ID1 IDO1 IFI44 IFIT3 IFNA16 IFNG IGF1 IGFBP4 IKBKB IL12A IL12B IL15 IL19 IL1A IL1B IL1R1 IL1RN IL2 IL20 IL2RA IL2RB IL4 IL4R IL6 IL6R IL7 IL7R ILF3 INPP5E INS IPO5 IPO7 IRF3 IRF7 ISG15 ITGA3 ITGA5 ITGAL ITGAM ITGAV ITGB1 ITGB2 ITGB3 ITGB4 ITGB5 ITPA ITPR2 ITPR3 KARS1 KAT2A KAT2B KAT5 KAT6A KAT6B KAT7 KCNK3 KIF22 KIF2C KIF4A KLF9 KPNA1 KPNA2 KPNA3 KPNA4 KPNA5 KPNB1 KRR1 LAMA3 LAMA4 LAMA5 LAMB1 LAMB2 LAMB3 LAMC1 LAMC2 LAMP1 LCP1 LDHA LDHB LDLR LGALS3 LMNA LMNB1 LMNB2 LRSAM1 MACROH2A2 MAP1A MAP1LC3A MAP1LC3B MAP1LC3C MAP2 MAP2K1 MAP2K2 MAP3K14 MAP3K5 MAPK1 MAPK12 MAPK14 MAPK3 MAPK8 MARCO MDFIC MED21 METTL1 MKI67 MKNK2 MME MMP1 MMP2 MMP7 MMP9 MNAT1 MRC1 MRC2 MSN MT1A MT1B MT1F MT1H MT2A MT3 MT4 MYC MYH10 MYH11 MYH13 MYH7 MYH9 NCF1 NCOA1 NDRG1 NDRG2 NEDD4 NELFB NELFCD NF2 NFATC1 NFATC3 NFATC4 NFKB1 NFKB2 NFKBIA NFKBIB NGF NOS2 NOS3 NOTCH2 NOX1 NPM1 NR3C1 NR4A1 NSMF NUCLEOLIN NUP42 NUP54 NUP85 NUP98 NUTF2 OAS1 OAS2 OAS3 OGG1 PABPC1 PACS1 PAK1 PAK2 PAPOLA PAPOLG PARP1 PARP4 PAWR PCK1 PCNA PCNT PDCD11 PDCD6IP PDE10A PDE11A PDE1B PDE2A PDE3A PDE3B PDE4B PDE4C PDE7A PDE8A PHKA2 PHKB PIK3C2A PIK3C2B PIK3C3 PIK3CA PIK3CB PIK3CG PIK3R1 PIK3R2 PLAU PLAUR PLCB1 PLCB2 PLCB3 PLCB4 PLCD3 PLCE1 PLCG1 PLCG2 PLEC PLIN3 PLS1 PML POLB POLR2A POLR2B POLR2C POLR2D POLR2E POLR2G POLR2H POLR2I POLR2L POLR3A POLR3B POLR3C POLR3D POLR3E POLR3F POLR3H POLR3K POU2F1 PPARG PPBP PPIB PPM1F PPP1CA PPP1CB PPP1R8 PPP2CB PPP2R1A PPP2R1B PPP2R2B PPP2R2C PPP2R3A PPP2R5A PPP2R5B PPP2R5C PPP2R5E PPP3CA PPP3CB PPP3CC PRF1 PRKACA PRKACB PRKACG PRKAG1 PRKAG2 PRKAR1A PRKAR1B PRKAR2A PRKAR2B PRKCA PRKCB PRKCD PRKCE PRKCG PRKCH PRKCI PRKCQ PRKCZ PRKD1 PRKD3 PRKDC PRMT6 PRNP PRRX1 PSIP1 PSMA1 PSMA2 PSMA3 PSMA4 PSMA5 PSMA6 PSMA7 PSMB1 PSMB10 PSMB3 PSMB4 PSMB5 PSMB6 PSMB7 PSMC1 PSMC2 PSMC3 PSMC3IP PSMC4 PSMC5 PSMD1 PSMD10 PSMD11 PSMD12 PSMD13 PSMD2 PSMD3 PSMD5 PSMD6 PSMD7 PSMD8 PSMD9 PSME1 PSME2 PSME3 PTBP1 PTEN PTGES PTGES3 PTGS2 PTK2 PTK2B PTPA PTPN23 PURA PXN RAB11A RAC1 RAC2 RAD23A RAD51 RAF1 RANBP1 RB1 RBL2 RBX1 REL RELA RELB RFC2 RFC3 RFC4 RFC5 RHOB RHOG RNGTT RPA3 RPA4 SART3 SCGB2A1 SDC1 SDC2 SDC3 SDC4 SDHB SEBOX SELE SEMA4D SERPINE1 SERPING1 SF3B2 SGTA SHC1 SHC3 SIRT1 SLC22A1 SLC22A2 SLC25A4 SLC5A1 SLC6A3 SMAD3 SMAD4 SMAD6 SMARCA2 SMARCA4 SMIM20 SMPD1 SMUG1 SNRPA SNRPA1 SNRPB2 SNRPD1 SNRPD2 SNRPD3 SNW1 SOCS1 SOD1 SOD2 SP1 SP110 SP3 SP4 SPTBN1 SPTBN2 SPTBN4 SPTBN5 SREBF2 SRSF7 SSB SSBP1 STAT1 STAT3 STAT5A STAT5B STAT6 STAU1 STAU2 SUB1 SYNPO TAF1 TAF10 TAF11 TAF12 TAF13 TAF15 TAF5 TAF6 TAF7 TAF9 TAP1 TARBP1 TARBP2 TARDBP TBP TBX21 TCERG1 TCF3 TCF4 TERT TFAP4 TFCP2 TFRC TGFA TGFB1 TGFB2 TGM2 TH THBS1 THRA TIMP1 TIMP2 TJP2 TLN1 TLN2 TLR4 TNFRSF1A TNFRSF1B TNFSF11 TNFSF14 TNIP1 TNNC1 TNNC2 TNPO1 TOP1 TP53 TP73 TRAF1 TRAF4 TRIM21 TRIM22 TRIM6-TRIM34 TSG101 TUBA1A TUBA1B TUBA1C TUBA3D TUBA4A TUBB1 TUBB2A TUBB2B TUBB4B TUBB6 TUBG1 TXN UBA1 UBB UBC UBE2I UBE2L3 UBP1 UNG VAV1 VCAM1 VCL VDAC1 VIM VPS28 VPS37B WARS1 WASL WEE1 WT1 XCL1 XRCC5 XRCC6 YBX1 YWHAB YWHAE YWHAG YWHAH YWHAQ YWHAZ YY1 ZBTB7A ZEB1
